Paper: PMC10165028
Gene lists read by software from the paper's tables and supplementary files (Rummagene). Names were converted to human gene symbols, whatever the organism studied; row order is not kept.

Column: mmc4.xlsx-PG_Control_cellChat-Unnamed_8
Caption: plots in Figures S3D and S3E. All interactions predicted by CellChat are available in **Table S3**  Table S3. Cell Chat results (control PG), related to Figures 3,4 and 5
Genes (59): AGRN ALCAM APP CALCR CD200 CD22 CD226 CD274 CD52 CD6 CD80 CD86 CD96 CDH1 CDH5 CHDH CRYGC EGF ENTPD1 ESAM F11R FASLG FCER2 FN1 GRN IGF1 IL16 IL1A IL2 IL4 IL6 LCK LIFR MIF MPZ NAMPT NGF PDCD1LG2 PECAM1 PROS1 PTN PTPRC PTPRM PVR SELL SELPLG SEMA3B SEMA3F THBS1 THY1 TNF TNFRSF4 TNFSF10 TNFSF11 TNFSF12 TNFSF13B TNFSF14 VEGFA VTN

Column: mmc4.xlsx-PG_IR_cellChat-Unnamed_8
Caption: plots in Figures S3D and S3E. All interactions predicted by CellChat are available in **Table S3**  Table S3. Cell Chat results (control PG), related to Figures 3,4 and 5
Genes (57): AGRN ALCAM APP CALCR CD22 CD226 CD274 CD52 CD6 CD70 CD86 CD96 CDH1 CDH5 CHDH CRYGC EGF ENTPD1 ESAM F11R FASLG FCER2 FN1 ICOS IGF1 IL16 IL1A IL2 IL6 KIT LCK LIFR MIF MPZ NAMPT NGF PDCD1LG2 PECAM1 PROS1 PTN PTPRC PTPRM PVR RNASE2 SELL SELPLG SEMA3F SPP1 THBS1 THY1 TNF TNFRSF9 TNFSF10 TNFSF12 TNFSF13B VEGFA VTN
